Paper: PMC9647113
Gene lists read by software from the paper's tables and supplementary files (Rummagene). Names were converted to human gene symbols, whatever the organism studied; row order is not kept.

Column: JCTH-11-001-s001.docx-0-Supplementary_Table_1_Primer_sets_for_RT-PCR_analysis
Caption: scored via blinded assessment using the Ishak system.21 Patient baseline information is shown in **Supplementary Table 1**  Clinical characteristics of 8 patients  Click here for additional data file
Genes (9): ACTA2 COL1A1 COL3A1 MMP9 COL1A2 GAPDH TGFB1 TIMP1 MMP2
